Paper: PMC9114146
Source: Rummagene, which extracts columns of genes from supplementary tables. Genes are given as human symbols even where the study used another organism, and not in the table's order.

Column: 41598_2022_12185_MOESM2_ESM.xlsx-ADHD-ASD-Unnamed_9
Caption: effective sample size. Results for all genome-wide significant risk loci are shown in Table **S6**  Supplementary Information 2
Genes (6): MAP4, SPAG16, ERI1, SEMA6D, TFAP2D, KDM4A

Column: 41598_2022_12185_MOESM2_ESM.xlsx-ADHD-BIP-Unnamed_9
Caption: effective sample size. Results for all genome-wide significant risk loci are shown in Table **S6**  Supplementary Information 2
Genes (73): THRA, ABCA13, TMEM63C, UBN1, ZNF592, RBKS, THSD7A, PTPN11, ASTN2, ZBTB7B, CDH12, PRICKLE2, ZNF516, GABRA4, NELL1, HIVEP2, SLC44A2, ARID5B, TMEM131, GKAP1, TFEC, CIT, TTC34, ATP11B, TENM4, HDAC5, ASB8, CARF, SRRM4, MARK2, TCF12, PDE4D, SRPK2, PRKCA, TMX2, RBL1, MAD1L1, NGEF, B3GAT1, FSTL5, JADE2, ARC, PPARGC1A, MEF2B, SPAG16, SPATA33, SCN2A, ANO10, ADCY2, AK5, PLXNA4, TBX15, RHEBL1, CDHR1, OSBPL2, CACNA1C, RRBP1, FAM107B, CACNA1D, EIF3H, ZNF804A, NRXN3, DOCK2, PTDSS1, SMURF1, RBFOX1, PDE1C, PEPD, NDUFS2, POLR3C, RSPH3, TCHP, SLC12A3

Column: 41598_2022_12185_MOESM2_ESM.xlsx-ADHD-ED-Unnamed_9
Caption: effective sample size. Results for all genome-wide significant risk loci are shown in Table **S6**  Supplementary Information 2
Genes (8): ZNF623, ERBB3, FAM13A, EFCAB6, TAFA2, PSAPL1, CUL3, ZW10

Column: 41598_2022_12185_MOESM2_ESM.xlsx-ADHD-MDD-Unnamed_9
Caption: effective sample size. Results for all genome-wide significant risk loci are shown in Table **S6**  Supplementary Information 2
Genes (7): MANBA, KCNH3, FAM13A, PTPRF, KIZ, CDH8, DLGAP2

Column: 41598_2022_12185_MOESM2_ESM.xlsx-ADHD-OCD-Unnamed_9
Caption: effective sample size. Results for all genome-wide significant risk loci are shown in Table **S6**  Supplementary Information 2
Genes (5): PLA2G4D, CGNL1, GRID2, KIT, FER

Column: 41598_2022_12185_MOESM2_ESM.xlsx-ADHD-SCZ-Unnamed_9
Caption: effective sample size. Results for all genome-wide significant risk loci are shown in Table **S6**  Supplementary Information 2
Genes (59): COL19A1, CALN1, CGA, SCN2A, NAB2, BCL11A, DGKI, SPINDOC, TCF4, SPHKAP, TENM3, ZNF536, PBXIP1, SDCCAG8, ABHD17C, HS6ST3, SLC45A1, IMMP2L, TMTC1, FOXP1, ARC, SPAG16, TBX20, RAB3IP, CDH8, PPP1R13B, MYO15A, FIP1L1, ANKHD1, KIAA1217, SEMA6D, KIF27, ZNF804A, GIGYF2, KIAA0513, CREB5, MOB4, BANK1, SEC11A, MPHOSPH9, MAD1L1, FBXL17, NFASC, WSCD2, ARID5B, MSL2, SPON1, CSNK1G2, RGS6, NFATC3, BBX, DLGAP2, B3GAT1, CACNA1C, RPLP2, TSNARE1, MANBA, ZNF823, ATOH1

Column: 41598_2022_12185_MOESM2_ESM.xlsx-ADHD-TS-Unnamed_9
Caption: effective sample size. Results for all genome-wide significant risk loci are shown in Table **S6**  Supplementary Information 2
Genes (14): ERC2, PCDH17, GEMIN6, FAM110D, SGPP2, SV2B, PIK3CA, CDH4, KCNH3, PTPRU, MTUS2, FLT3, CADM2, THSD7B

Column: 41598_2022_12185_MOESM2_ESM.xlsx-ASD-BIP-Unnamed_9
Caption: effective sample size. Results for all genome-wide significant risk loci are shown in Table **S6**  Supplementary Information 2
Genes (58): STPG2, MYO16, GNAS, GATB, CLCA4, REV1, MCPH1, SIPA1L2, VAV3, DNM2, ASTN2, ZSWIM6, BLTP1, FADS2, ZNF423, NBAS, PARD3B, XRN2, PARP10, SYTL1, NEDD4, TCERG1, RBMS3, DOK6, OR5B21, TCAIM, TRIM46, ATP2A2, EIF3H, RPS6KA2, CNTNAP2, HLF, PTPRT, GABRR1, TRDN, KMT2E, CADM2, SLC13A4, CNTNAP5, CACNA1C, MACROD2, PEPD, CSMD1, SCARA5, SNX29, TSHZ2, SCN2A, ZNF804A, MCTP1, GFI1B, NGEF, TTLL11, CPNE4, PRKCH, ZNF568, NT5DC1, BABAM2, ISLR

Column: 41598_2022_12185_MOESM2_ESM.xlsx-ASD-MDD-Unnamed_9
Caption: effective sample size. Results for all genome-wide significant risk loci are shown in Table **S6**  Supplementary Information 2
Genes (12): MACROD2, RSU1, C6orf58, LAMA2, SCN5A, FMNL1, RNF139, MMD2, ST18, KMT2E, SERPINA1, FDFT1

Column: 41598_2022_12185_MOESM2_ESM.xlsx-ASD-OCD-Unnamed_9
Caption: effective sample size. Results for all genome-wide significant risk loci are shown in Table **S6**  Supplementary Information 2
Genes (6): GRID2, GAL3ST2, KIT, NTM, ADCK1, BBOF1

Column: 41598_2022_12185_MOESM2_ESM.xlsx-ASD-SCZ-Unnamed_9
Caption: effective sample size. Results for all genome-wide significant risk loci are shown in Table **S6**  Supplementary Information 2
Genes (67): ACO2, PLCH2, OSBPL10, KIAA1549, ZNF804A, LRP1, SCAPER, PPP2R3A, CALN1, CRHR1, MAD1L1, MSRA, MACROD2, UNCX, WDPCP, TENM2, DUS2, TOM1L2, USP7, FSHB, GIGYF2, PKP4, CDH13, RTKN2, LDB2, PTPRF, ZNF536, NLGN1, CUL3, JAM3, STON2, DLGAP2, FAAH, CADPS, CACNA1I, KMT2E, DPYD, RBM25, LY6H, NTM, SLC4A10, MPHOSPH9, TSNARE1, IMMP2L, LIN28B, DNAJC12, XYLT2, SIPA1L2, ADGRG6, TBC1D5, GRAMD1B, CACNA1C, FXR1, EIF3H, CISD2, CREB5, HPSE2, C12orf76, ZNF407, PEPD, ZSWIM6, FMN1, CAPN3, NEDD4L, LCT, MCPH1, TMEM156

Column: 41598_2022_12185_MOESM2_ESM.xlsx-ASD-TS-Unnamed_9
Caption: effective sample size. Results for all genome-wide significant risk loci are shown in Table **S6**  Supplementary Information 2
Genes (10): TRPC4, FLT3, PCDH17, SLC25A21, FUT9, SPAG16, SHANK2, TIMP2, PLCH2, RNF220

Column: 41598_2022_12185_MOESM2_ESM.xlsx-ED-SCZ-Unnamed_9
Caption: effective sample size. Results for all genome-wide significant risk loci are shown in Table **S6**  Supplementary Information 2
Genes (5): LRRC4C, SDCCAG8, ERBB3, CRACR2A, TAFA2

Column: 41598_2022_12185_MOESM2_ESM.xlsx-MDD-BIP-Unnamed_9
Caption: effective sample size. Results for all genome-wide significant risk loci are shown in Table **S6**  Supplementary Information 2
Genes (40): TENM4, NFASC, ME1, MAD1L1, FANCA, TANC2, ROR1, CACNA2D2, ELAPOR2, SUGP1, VWC2, NR1H2, GIPC2, KCNG2, CACNA2D3, TOP3B, CACNA1D, LMAN2L, ZNF516, STK4, IGF1R, KCTD9, MYO16, HIVEP2, MCTP1, CAPN10, SCARA5, HLF, TAX1BP1, PLEKHO1, SSBP2, RPS6KA2, EEF1A2, UNC13A, SLC25A17, PDZD8, BLTP1, KCNG1, CDHR1, KDM3B

Column: 41598_2022_12185_MOESM2_ESM.xlsx-MDD-ED-Unnamed_9
Caption: effective sample size. Results for all genome-wide significant risk loci are shown in Table **S6**  Supplementary Information 2
Genes (6): ZBED11, ZRANB1, IL6R, ERBB3, TAFA2, KIF26B

Column: 41598_2022_12185_MOESM2_ESM.xlsx-MDD-SCZ-Unnamed_9
Caption: effective sample size. Results for all genome-wide significant risk loci are shown in Table **S6**  Supplementary Information 2
Genes (63): CHRNA3, MTMR7, SDCCAG8, EFR3B, FXR1, GALNT10, SHMT2, RAG1, BDNF, TMEM132D, DPYD, MPHOSPH9, EYS, PHACTR3, PPP1R13B, POC1B, PLCL2, ZNF823, NLGN1, FHIT, CNTN4, GIGYF2, PCDH15, KDM4B, FOXO3, NT5C2, ZNF536, LHFPL7, DGKI, MAD1L1, TSNARE1, CACNA1I, GTF2A1, UNC79, SNAP91, IGSF9B, MSRA, ERBB4, CNOT1, DRG2, NFASC, IMMP2L, FOXP1, INVS, FUT9, B3GAT1, MAU2, RERE, FAM53C, NTRK3, PLEKHO1, PEPD, CACNA1C, FSD1L, NEGR1, RAPGEF4, GRM3, MAN2A1, STK4, AMBRA1, LIN28B, NRGN, XYLB

Column: 41598_2022_12185_MOESM2_ESM.xlsx-SCZ-BIP-Unnamed_9
Caption: effective sample size. Results for all genome-wide significant risk loci are shown in Table **S6**  Supplementary Information 2
Genes (12): PAX5, CADPS, CREB5, WSCD2, ANAPC7, ARFGEF2, LIF, SRPK2, GPR158, MSL2, IFT172, DIP2C

Column: 41598_2022_12185_MOESM2_ESM.xlsx-TS-BIP-Unnamed_9
Caption: effective sample size. Results for all genome-wide significant risk loci are shown in Table **S6**  Supplementary Information 2
Genes (22): NGEF, PBX4, UPK3B, ZNHIT3, XKR4, SPIRE2, CACNA1C, TENM4, SRPK2, PTPRU, TSHR, FPR3, CD47, NAPSA, FAM186B, PRKG1, RNF115, NPTX1, CADM2, PITPNM2, LETM2, TLCD4

Column: 41598_2022_12185_MOESM2_ESM.xlsx-TS-MDD-Unnamed_9
Caption: effective sample size. Results for all genome-wide significant risk loci are shown in Table **S6**  Supplementary Information 2
Genes (11): TSHR, SGPP2, FPR3, ZNF385D, SP1, DPEP1, CSMD3, XYLT1, FLT3, KIRREL3, MTUS2

Column: 41598_2022_12185_MOESM2_ESM.xlsx-TS-SCZ-Unnamed_9
Caption: effective sample size. Results for all genome-wide significant risk loci are shown in Table **S6**  Supplementary Information 2
Genes (23): NGEF, GPC6, CSMD1, RERE, ARL15, DPEP1, KIRREL3, SLC38A1, CACNA1I, PTPRU, SP1, FLT3, MLXIP, MPHOSPH9, PRKCE, TCF4, DNAH10, FPR3, ZNHIT3, LMO3, LAMA5, CACNA1C, NPTX1
